Gene lists read by software from the paper's tables and supplementary files (Rummagene). Names were converted to human gene symbols, whatever the organism studied; row order is not kept.

Genes (1742): HNRNPCL1 TARS2 NSUN5 MRPL37 MRPL51 NUDT16L1 PRP4K SNRPE GPATCH1 HARS2 TRDMT1 TRIT1 RAVER1 RNASE1 SMN2 DHX35 FSCN1 HNRNPH1 GRB2 RRP12 ZC3H6 ELAVL1 RPP40 PLD6 DDX41 DUS3L HNRNPU NYNRIN EWSR1 CEBPZ MTRF1 IFIT3 GCFC2 SFPQ NHP2 POLR2L NR0B1 DSP MVP TRPT1 TDRD10 EIF5B THOC6 IFIT1 MRPS9 RBM41 RNASE3 FBXO17 MAEL UPF2 EIF1AD MEPCE SRSF6 SND1 EIF4G3 PIWIL2 RTF1 DNMT3B MSI2 ANGEL1 UPF1 GSPT2 KHNYN AFF2 TTF2 KIF1C YTHDF2 CLK3 PPIA CLNS1A YTHDF3 RPS19BP1 APOBEC3C BAZ2A MANF DDX39A TSEN15 PUS1 HSP90AA1 UTP15 ZC3HAV1 PWP2 ERN2 DHX30 SAMD4A PCBP2 FYTTD1 HSPA9 TPD52L2 MRPS7 SREK1 LARP1B TRMT10C RBM3 C1orf52 CISD2 HUWE1 METTL16 JAKMIP1 RPS13 DDX3X ZFP36 STRBP MTREX DDX27 POLR2I PPIG ANXA2 RBBP6 H1-2 TUT4 PNPT1 DIS3L2 MRPL21 PPIL4 EIF5 SCAF4 ESF1 EEF1D NAA38 RPL26 DUSP11 PABPC3 RNF113A ERI3 CALR METAP2 TSR2 LSM6 NOCT RCC1L POLR1G A1CF TXN AATF PNRC2 DAZAP1 PIWIL4 WDR3 CNOT1 INTS12 METTL1 GTPBP10 DHX29 XPO6 C1D EXOSC10 PEG10 NOP56 FASTKD4 XPOT RPL17 NCBP2 PUM3 ZNFX1 TNPO1 RRP36 RBMY1D SARNP DDX53 LARP4B ZC3H10 DROSHA RPL37 CMTR2 GEMIN8 RPL23A RPL32 ENOX1 NOL7 TRA2B ZCCHC2 MRPS18B DND1 EIF3M FDPS CHTOP RBPMS2 PRKDC LARS2 DKC1 LRRFIP1 AKAP1 RNF113B ISY1 TSLIG3A EIF3A PQBP1 DNAJC17 CARS2 NELFE DUT ALDH6A1 ELAC1 AHNAK TDRD15 RPL14 ADD1 PIWIL1 SMG9 ELAVL2 RNPS1 PARP12 SUPT5H N4BP1 ZFR2 SRP14 RBMS3 LARP7 IPO5 LUZP4 SRSF1 ENOX2 CTNNA1 POLR2A FASTKD3 UBAP2L PCSK9 IMMT ADK ZNF768 IMP4 INTS1 TIAL1 RDX HNRNPM CHERP DCD GUF1 SF3A2 RPS16 TOP1 CPSF7 PURA EIF4G2 RBM33 NOL9 ZNF579 RPL39 GTF3A SLC16A3 SCAF11 RARS1 PEBP1 SRSF3 TIPARP EIF2S3 GATC ASS1 EEF1AKMT2 DIS3L CELF1 PAPOLA RPL34 NANOS1 RBM17 RPL26L1 PRORP IPO9 SF3A1 THUMPD1 MTCL1 EIF2B4 LUC7L3 XRCC5 SMG5 RPL3L EIF4A2 TRAP1 ZFP36L1 SSRP1 CTU1 ASH1L SPATS2L CELF5 SNRNP200 PABPC1L2A TSLIG3C DHX8 UBA52 TYW1 LARS1 SNRPB EIF2S3B PSMC1 LTA4H HNRNPUL1 WDR36 PRPF38A FUBP1 RPL24 SRSF9 EXOSC1 EEF1E1 LCMT2 CHD2 DICER1 LGALS3 GEMIN6 PRPF31 SRPRA TLR3 ZNF385A BICC1 PUM1 DHX58 SNRNP35 EXOSC3 EARS2 INTS6L TSEN34 SAMHD1 RIOK3 TENT4B PRPF38B CDC5L VARS1 SEC63 H4C8 EIF2B1 RUVBL2 EIF4E1B SF3A3 LUC7L2 RPSA PRRC2B PES1 EED GRWD1 SF3B1 SRRM3 CELF6 HDGF MTIF3 PABPC4 IPO8 MRPL38 PDCD7 SEPSECS ADAD2 RBM15 INTS3 SRA1 BOP1 ZNHIT6 PTGES3 U2AF1 R3HCC1L RRBP1 RBM18 HMGB2 MRPL44 RPS6 DARS1 RPS27A DAZ4 RPS25 MRPL18 EXOSC8 CASC3 NUSAP1 RNASE8 KHDC1L RC3H2 RNASE4 EIF4A3 TLR8 MRPS6 MRPS14 YWHAE HNRNPLL MPHOSPH6 SETD1B RPP25 IFIT2 EXOSC5 MTRFR ZFC3H1 YARS2 DYNC1LI1 UTP4 CRNKL1 TRA2A SUPT4H1 RIOK2 NDUFV3 TARBP2 MRPL13 GTPBP4 LSM10 PCBP4 UBTF EZR ZMAT5 DAZ1 APTX POP1 TRMT2A MRPL19 ZCCHC3 DZIP1L PPIE RNASEH2A YTHDC1 MARS2 CRYZ PATL2 QKI PDCD11 KPNB1 MKRN2 RPL36 PTBP1 WDR43 XAB2 PPIH ATXN1 RPS10 UTP14A EIF3I UTP11 RPL19 RIOK1 DDX55 RBM5 HNRNPA1L2 RDM1 PDIA3 RPLP0 HEATR1 URB1 NOL11 PRPF8 SMAD2 CNOT7 THOC7 PRPF40B TSFM HEXIM2 MRPS24 CDC40 FASTK LARP6 NXF2B SLBP SERPINH1 NCBP2L RPL31 REPIN1 REXO1 PRPF40A INTS11 TYW3 RPL29 SMAD9 AGO3 INTS7 SNRPC PIWIL3 HADHB PUS3 RPL9 DHX16 HNRNPF CACTIN POLR2D CPSF4 DHX15 RIDA ABT1 SPATS2 RPS28 EIF2AK4 SF3B3 SYNE1 ZC3H13 MAP3K20 PPIL3 EEF1B2 SNRNP40 METTL14 APOBEC3H RPS29 EIF2AK2 TRIM56 ZCCHC7 HSPA8 CPSF6 RPS20 NOLC1 PAPOLB PSPC1 RPS3A RRS1 FTSJ1 FKBP3 FBL PHF5A RPL36A MRPL41 PURB HBS1L OAS3 POLR1E CAST TWF2 SYF2 RIMS1 FNDC3B RBMS1 UBE2I TSEN2 RPGR NAF1 AKAP17A XPO5 SIDT2 SRPK2 TRMT1L EMG1 GPKOW RPS4Y2 URB2 ZC3H4 MECP2 MRPL49 MKRN1 AUH MEX3A SNRPF GTF2E2 RBM20 TARS1 TCF20 MTO1 TSR1 TMSB4X INTS8 CPEB1 SNTB2 G3BP1 DDX19A CKAP4 MTG1 SRSF8 RBM39 FDXACB1 EIF4B SF3B6 XIRP1 AARS1 DDX17 ZNF638 SRP54 RPUSD2 CNOT6 RAVER2 SLIRP MRPS5 EXOSC4 SYNCRIP MAP4 EIF4E CCNT2 RPL6 RPL5 RPS11 KAT8 ZC3H8 RPUSD1 YARS1 PABPC1L FLNA EIF3L TRIM25 IFIH1 ATXN2 EIF3D GTF2F1 ERI2 CSRP1 ASCC1 HENMT1 ZYX SNRPG EZH2 RBM22 ZC3H11A SUCLG1 PYM1 CFAP65 MKRN3 DDX50 CRKL UTP23 IMP3 MRPL1 PAN2 BARD1 EIF5A2 IFIT5 CWC15 RBM27 CNOT8 CWF19L1 LSM7 PSMA6 DDX52 TASOR LSM14A RPL39L GLRX3 RRP9 REXO4 RRP1 CCNT1 SURF6 ANKHD1 MTFMT C1orf35 HNRNPA1 CSDC2 ZCCHC13 RPS21 NAP1L4 NGDN POLR2J USP39 ERAL1 PSMD4 SCAF1 RBFOX3 FRG1 RBM38 MTHFSD NKRF PNO1 IARS2 C11orf68 LRRC59 FASTKD5 RNASEH2B RBMY1J EIF1 DDX18 RPL10L WDR75 RBM6 EFTUD2 RBFOX2 PAPOLG XRCC6 YWHAG EXOSC6 DAZ2 AKAP8 RNASEH2C GFM1 AQR UTP6 CORO1A MRPL9 DNAJC2 CSTF2 NOP2 GTPBP2 RPP38 METTL3 CLP1 RANBP17 RPF1 ENDOU RBM34 RNASE11 TRIM71 PSIP1 CHLSN TRMT1 ANGEL2 SRSF11 TDRKH PNLDC1 RBM12B PTBP3 LGALS1 SLC3A2 TUT7 RP9 CSTF1 MRPS22 RPP30 NSUN3 SUGP2 MRPS31 ZNF326 CCDC137 RBFOX1 THOC3 DHX34 EIF3H MRPL24 HNRNPA3 ZRANB2 GLE1 FUS UTP3 TRMT112 ZCCHC24 DZIP1 SSB ENDOV FKBP4 POP7 GOLGB1 PRRC2A SAMSN1 AIMP2 BAZ2B EIF4E2 MBNL1 FCF1 ELAC2 POLR2J3 CNP S100A4 DARS2 DNAAF2 NOL12 TRNT1 PUS7 MRPL4 ALKBH5 THG1L PUS10 GTPBP1 TEFM ZRSR2 RACK1 MRPL45 EEF2 NXT2 RPF2 GNL3 NQO1 MRPS25 DAZL PDCD4 TDRD6 UBAP2 RNASEK FAM32A RBMS2 HNRNPD DQX1 ARHGEF1 CTU2 XRN1 SRRT RBM28 MRPL20 RNASE9 RBM24 KARS1 API5 EEFSEC MRM1 SRSF10 IGF2BP1 PRKRA PRIM1 CWF19L2 SUPT16H DZIP3 ZCRB1 NPM3 PINX1 R3HDM1 NOP53 ANKRD17 PTCD2 FSAF1 ERI1 RPS27L CIRBP NOB1 RPS24 MRPS17 YRDC POLR2G PPARGC1B HMGB1 MRPL33 DXO DNAAF6 ALKBH8 HNRNPA0 MYBBP1A PTRH1 EDC4 XPO4 TARDBP RPL8 PPRC1 DDX31 DDX51 TSEN54 PLEC H1-0 SSBP1 RBMY1B EIF3B SRSF2 RSRC1 DCP1B C4BPA NCBP3 APOBEC4 CPNE3 MAGOH TRIM21 PCBP1 EIF6 DENR DAP3 RNASE12 MBNL3 GPATCH4 MYEF2 KHDRBS1 PABPN1 PIN4 AEN ISG20L2 HSP90AB1 MRPL57 SECISBP2L TDRD7 HNRNPUL2 TXNL4B LSM5 CMSS1 MEX3D RALYL PKN2 PARK7 INTS10 DDX10 SNRNP48 SNUPN UPF3A HELZ MOV10L1 SRP9 MRPL28 ACIN1 TENT5A KRI1 BRIX1 DCPS NUP153 CTIF TRMT44 POLR2J2 MRPL2 DDX54 TDRD3 USP36 DGCR8 EIF4ENIF1 DDX46 PDIA4 ATP5F1A CPEB3 PIH1D1 EIF2B5 INTS2 DNAJC21 MRPS18C TRIP6 STN1 RPL7 RBM26 MTRF1L SCAF8 RPS5 ZC3H14 ISG20 YTHDC2 PUF60 SRSF4 RPL13A ZFR NANOS3 EIF2S2 RCC2 TUFM RNASE7 TRMT5 PRPF6 INTS5 UTP14C SUPT6H GAPDH LSM3 UCHL5 TSN CPEB2 NSA2 MRPS10 UBE2L3 RNASEH1 POLDIP3 ILF2 CLASRP ATXN2L SLTM METTL2B PPP1R10 CWC22 DDX42 RPS27 TRMT61B KHDRBS2 SECISBP2 POLR2F PARP1 SRP19 ALYREF CALR3 MTPAP LRRC47 RPS26 CARS1 PRPF4 PAIP2B TNS1 SCG3 NOP9 ATP5F1C LIN28A TAF9 RBM46 NOL8 NSUN2 EIF2B2 RPS18 RPL41 RNF17 HSPB1 RNASE2 USO1 DDX4 HNRNPL HELZ2 THOC1 ZGPAT PSMA1 DHX33 MEX3C TFB1M SNRNP70 UBFD1 CPSF3 WDR12 NOP10 RPL21 NUP42 MRRF ZNF598 C1QBP RNASET2 NOVA1 NIFK CCDC59 NOP58 RPL18 SERBP1 TDRD9 SRP68 ZNF239 MRPS2 NSUN4 PLRG1 KGD4 ABCF1 DDX23 MDH2 UPF3B KIN LONP1 DALRD3 RBM19 PTPN1 ALDH18A1 ARL6IP4 RPL30 RANBP6 DDX3Y DDX59 NOP14 R3HCC1 SBDS FAM120B NOM1 ZC3H12C PA2G4 PNN ZNF622 EIF4G1 THUMPD3 METTL5 MRPL50 PPARGC1A RPS14 KRT18 NAA15 GNL2 STAU1 PRPF18 SUGP1 RC3H1 ZNF473 APOBEC3G CNOT4 GRN WDR4 ETF1 BCLAF3 RPLP1 DIAPH1 STRAP FASN RPS9 CANX LIN28B RPS17 LSM11 TPR TEX13A RPLP2 RBM4 DHX37 KHDC1 SNIP1 KHSRP TRUB1 RBMY1E NSRP1 GEMIN5 STAU2 SRSF5 USP10 TSR3 ZNF106 RBM45 GPATCH8 ADAT3 FAU MTERF4 AGO4 SAMD4B PABPC1L2B EDC3 RNASE10 TDRD12 POU5F1 TDRD5 AGFG1 EXOSC2 MRPL52 MRPL46 BCDIN3D ZC3H18 RAN TYW2 KMT2C GTPBP3 DDX1 MRPL54 ZC3HC1 POLR2H GRSF1 PTCD1 AARSD1 MAK16 MARK2 MRPS16 CNOT2 ATXN1L RTCB NFX1 LSM12 GSPT1 ESRP1 RBMY1A1 CCT4 BYSL RUVBL1 QRSL1 ALKBH1 SAFB SRSF12 RIGI FASTKD1 ZC3H7A TUT1 CCDC124 DCP2 PIH1D2 RPL27A SRRM2 LLPH RBM48 CLK1 BMS1 SMN1 SLC25A5 MRPS27 DDX47 SUB1 RBM15B MPHOSPH10 MOV10 PABPC4L CNOT11 SYMPK DBR1 NAT10 YBX3 NUTF2 RPL36AL DHX57 CELF4 RBM42 ZC3H15 SIDT1 RPL3 MRPL22 BZW1 SUPV3L1 FTO DHX9 RBM47 DDX39B MRPL11 MRPL10 MRPL16 CSTB AGO1 SF3B2 HSPE1 EEF1A2 MRPL12 PAIP2 SF3B4 DDX25 DDX49 MRPS11 POLR2K EIF2A MRPS18A TIA1 LRPPRC NIP7 RBMXL2 PABPC5 RBMX2 KHDRBS3 RPN1 DUS1L RPL10 RNASE6 RBM11 RPL38 NONO PRPF19 MCTS1 YBX1 RPUSD4 PARN TARS3 LSM2 SMAD4 AAR2 TRMT10A LSM14B ABCE1 MIF4GD SRFBP1 RNMT KNOP1 MRPS28 METTL25B DIS3 RPL4 RPS15 DYNC1H1 EIF3G EIF1AY EIF3C MRPL35 ARHGEF28 USB1 ZC3HAV1L TSLIG3B DAZ3 APEH METTL2A MRPS21 HSPA1B SPEN HERC5 FLYWCH2 QTRT2 INTS9 PSTK EIF5A ZC3H12B TPT1 SEC23IP RPS3 SLU7 TSNAX BZW2 FXR1 WRAP53 SNU13 DCP1A RPUSD3 HSPD1 EIF2AK3 MSL3 EEF2K CDK5RAP1 APOBEC1 DNTTIP2 PABPN1L EIF2S1 SFSWAP HNRNPC MRPL30 NXF2 CAVIN1 CWC25 DDX24 SNW1 XPO1 RNASE13 RPS8 SSU72 PTRH2 ZMAT3 AARS2 RPS12 TEP1 PCBP3 RNPC3 YWHAZ CARHSP1 SUZ12 CCDC47 SMNDC1 HARS1 CSDE1 WARS2 NOSIP SMG7 ESS2 CAPRIN1 MRPL34 P4HB SKIC2 CWC27 AFF3 L1TD1 HNRNPH3 FASTKD2 WARS1 DHX38 TGS1 RBMXL1 RBM4B ACAA2 URM1 ELAVL4 EXO1 DDX19B NGRN PARP4 NARS2 LRP1 CAPRIN2 RPS23 PABPC1 RPL22 MRPS30 LSM1 DDX28 RPL7L1 FNDC3A TENT4A DDX6 SAFB2 CCDC9B NLRP11 TBL3 ZCCHC17 ZCCHC9 EIF1B SMAD3 LARP1 PTRHD1 PRDX1 ZMAT2 EIF5AL1 PKM TNRC6B GNL1 CLK4 SF1 EIF3J SNRPD1 MRM3 INTS6 C14orf93 RCL1 RPS2 POLRMT POP4 NXF3 VARS2 EDF1 RBMX EIF4E3 H1-5 SF3B5 STIP1 HNRNPH2 CPEB4 ZC3H7B NVL APEX1 FAM120A RPL18A NUDT21 CHD3 FARS2 RBM14 MRPL58 TERT EIF3CL PPWD1 DDX21 UTP20 MRPL14 SMG6 ELAPOR1 SRBD1 MRPS26 MRPL48 CSTF2T CPSF4L SAP18 PARS2 RPL22L1 SETX SRRM4 CELF2 PPIB STXBP1 NOL6 NUFIP2 KRR1 ZC3H12D RRP1B WDR83 PPHLN1 PTGES3L-AARSD1 CCAR2 TNPO3 SNRPA1 PRPF39 TRMU RNGTT PUS7L RRP7A DCAF13 MRPS35 MAZ IPO7 EXOSC7 MKI67 ZC3H12A LSG1 MRPL32 FUBP3 LRRFIP2 SNRNP27 HNRNPDL DUS2 SETD1A LUC7L HNRNPA2B1 GANAB CELF3 ADARB1 TBL2 ZCCHC8 NOA1 YBX2 LYAR SRSF7 COA6 CDC42EP4 MRPL53 APOBEC2 TRNAU1AP SNRPN RBM10 CNOT6L TNRC6C R3HDM2 NCBP1 LENG9 TENT2 HABP4 EXOSC9 ZNF346 WDR6 RAMAC MRPL23 DDX56 WDR5 EPRS1 MRPL43 AKAP8L PAIP1 CCT6A DRG2 PHRF1 DYNLL1 C2orf15 OAS2 RANBP2 TYW5 SHQ1 GEMIN7 GEMIN4 TDRD1 PHF6 SRP72 PELO DDX5 NME1 IPO4 RBM8A RPL23 MRM2 IFIT1B RPL12 FMR1 DRG1 AFF1 PCF11 FTSJ3 POLR2E RPS15A ANG OAS1 RPL13 IGHMBP2 DHX36 RBMXL3 DMGDH DIMT1 RSL24D1 SUMO1 TNPO2 MRPL40 DEK TARBP1 TFIP11 DDX43 QTRT1 SORBS2 SKIC8 RPL27 THOC2 PUSL1 RPL7A ZC3H3 BRCA1 MRPS12 SLC4A1AP MRPL42 CPSF2 UNK EEF1A1 MRPL47 RPP14 SNRPA POP5 RPL11 PDE12 ILF3 MRPS34 IGF2BP3 CNBP MRPL55 OASL LAS1L MTIF2 CNOT3 ARCN1 MRPL15 ADAT1 RALY SART3 RBM44 CSTF3 HNRNPR MATR3 NOP16 LARP4 BCLAF1 AFF4 FARSB NANOS2 TFAM HTATSF1 KTN1 ADAD1 G3BP2 TRMT13 IARS1 ZFP36L2 PELP1 MBNL2 MSI1 RPL10A TRMT61A NOL3 EIF4H S100A16 CPSF1 COL14A1 TRMT2B RPL28 RPS7 NOC2L ERN1 RPL37A APOBEC3F BOLL IPO11 CD2BP2 PTBP2 GAR1 SART1 UTP18 CNOT9 RSL1D1 SMG1 CCDC9 U2AF2 FARSA ENDOG SWT1 THOC5 NXF1 AGO2 DDX60 PRRC2C IFI16 ADAT2 TLR7 NUFIP1 NUCLEOLIN SON HDLBP RBM43 MTDH RTCA SARS2 HEXIM1 HLTF NOL10 XPO7 GNL3L U2SURP HINT3 TNRC6A RO60 ELAVL3 RBM23 RPP25L RARS2 MFAP1 INTS4 ZCCHC14 WDR46 TFRC DHX32 FAM120C ESRP2 MRPL17 MRPL39 RTRAF NSUN6 WBP4 FBLL1 NSUN7 MAGOHB EIF1AX RTL3 PATL1 ADAR BST2 YTHDF1 UBA1 PUM2 PURG NPM2 RBMY1F GEMIN2 TST MEX3B EIF3E CCAR1 SETD7 RPS4X UNKL HNRNPAB PRR3 U2AF1L4 NOC3L MRPS23 TAF15 NOVA2 RPL35 RAE1 RBM25 TRMT11 EIF2D CMTR1 RPP21 TRMT6 TOP3B PTCD3 IPO13 EIF3K MRTO4 RBM12 CLK2 SMAD7 TXNL4A RRP15 BCCIP MRPS33 DDX60L FIP1L1 PPP1R8 CNOT10 NUDT16 RRP8 NARS1 PPAN EIF4A1 XRN2 GATB RBM7 SEC61B PHAX SNRPB2 RTN4 RPS4Y1 IGF2BP2 PAN3 BTF3 ACTN4 PRPF3 TCERG1 TFB2M DDX20 TRMT10B RNH1 HNRNPK EIF2B3 RPS19 THRAP3 UHMK1 ACO1 RBPMS DNMT1 SMG8 MRPL3 NPM1 TCOF1 SMAD5 AIMP1 MRPL36 MARF1 SMAD6 SMAD1 MRPL27 RNASEL SPOUT1 TRUB2 EEF1G DUS4L CDK9 TOE1 NMD3 SRRM1 NOC4L HLA-A GFM2 SNRPD2 POLR2B CCDC86 MRPS15 DHX40 RPL15 SNRNP25 EIF2AK1 AZGP1 ENO1 ADARB2 LSM4 EXOG REXO2 RPL35A DCN UTP25 THUMPD2 IREB2 BUD13 FXR2 EBNA1BP2 TES NXT1 SNRPD3
Column: oncotarget-08-16650-s002.xlsx-Sheet1-Unnamed_1
Caption: aspects of RBP biology in GBM, we derived a comprehensive list of 1756 RBPs (**Supplementary Table 1**)

Genes (647): PRIM1 SNU13 TRIM71 NOL6 MKRN2 METTL1 TDRD5 PIH1D2 SCAF11 POLR2B PHF6 DDX41 NYNRIN TARS1 RARS1 THOC2 SLTM LUZP4 MRTO4 DUS1L TGS1 SRSF2 TNRC6A CPSF1 NUP153 SF3B1 PAN2 RPS21 CPEB2 HUWE1 DSP POU5F1 RPL15 MAGOH HNRNPH2 L1TD1 APOBEC3H ELAVL4 HARS1 PQBP1 DDX31 EIF2B1 CANX DHX57 RPL13A TDRD10 GSPT2 SSRP1 NOP56 CCDC124 SMG1 NOC2L MTHFSD DDX60 CNOT4 OAS1 SYNE1 SRRM1 DIMT1 RBBP6 NOP53 ATP5F1A DDX3X RBMXL1 UTP15 FYTTD1 MRPS12 EZR TERT KARS1 EIF4G1 DYNC1H1 PAPOLA NAA38 CHD2 SARS2 SF1 TLR8 LCMT2 TENT4A REXO1 OAS2 HTATSF1 RPP30 NSUN4 PTCD2 GPATCH4 RBM3 SUZ12 RNASE4 NSUN5 HDLBP CLASRP SKIC8 PIWIL1 SETD1A SEPSECS NOL3 UPF1 RBMY1B ATXN1 RPS5 ZGPAT EFTUD2 MRM2 PUS7 NQO1 XIRP1 EEF1A1 NONO ALDH6A1 GPKOW HNRNPH3 RPL3L SF3B2 ASS1 ZNF768 GEMIN5 AHNAK HELZ CTU2 PABPC1L IFI16 RIMS1 SFSWAP KRT18 ZNF239 RTL3 HNRNPUL2 ZC3HAV1 NVL RBM6 VARS2 RPF2 ACIN1 RPL10 BRCA1 HEXIM1 BUD13 RNASE11 DUS4L PUM3 FLNA RBM25 RC3H2 DKC1 PIWIL3 RSL1D1 LARP4 ATXN2 VARS1 AARS1 EIF2S3 DZIP1 REPIN1 EZH2 TOP3B ZC3H15 RBM10 SETX RANBP6 HNRNPF TTF2 IGF2BP1 POLR1G ZC3H12B TARS3 LRPPRC DCAF13 TPR RIOK3 NSUN2 BCDIN3D SON ATXN2L TRIP6 RRP15 RBM28 PARS2 APOBEC2 SF3B4 SLU7 NLRP11 TFIP11 DROSHA DCN MRPL23 MARF1 TNS1 INTS11 WDR46 CPSF6 INTS4 RPSA ELAVL1 NUP42 TIPARP NOL8 TLR7 FKBP3 PRPF19 ANGEL2 RPGR HEXIM2 PTBP1 BCLAF3 MOV10 DHX8 SRSF5 EIF3M MFAP1 CSTF1 EXOSC10 ESRP1 DDX10 DIS3L2 SNRNP200 UTP4 HBS1L MRPL55 PPIG RPS12 MRPS35 SLC16A3 IPO9 ZFR INTS5 PARP1 RNASET2 GATB SMG5 GFM2 DHX40 SORBS2 DHX35 ANKRD17 PA2G4 CELF1 FUS EIF3B WDR43 WARS1 MRPS26 PARN UPF3B DDX49 ENOX2 EIF2AK4 ZNF638 PABPC3 YWHAE CPEB4 GOLGB1 MVP STXBP1 CNOT2 RPF1 PHF5A DDX39B NXF1 TSR2 DHX32 HLTF QTRT1 RBM38 LARP1 MANF TARS2 SNRPB EXOSC9 CNOT8 PRPF8 EXOSC8 RPL22L1 IARS1 METTL5 RRP1B LARP1B LARP4B ZFR2 PIWIL4 PRPF40B DQX1 PRRC2B SMG7 EDC3 PSMC1 HNRNPA2B1 IPO8 ZFP36L1 PRP4K DNMT3B GPATCH1 RPLP0 EIF4E1B CAPRIN2 WDR83 PSMD4 NAT10 ZC3HAV1L RRP8 RNASEH2B RPL10L TRMT1 AFF1 AARS2 DDX56 ZC3H13 UBAP2 NSUN7 TOE1 EIF4B LRP1 TARBP2 PLEC HSP90AB1 EPRS1 RAVER1 ARCN1 EXOSC5 EIF3E SNRNP48 LSM14B SRRM4 DZIP3 RBM47 NOM1 PRPF4 TDRKH NAP1L4 PHRF1 TLR3 XPO4 RBM33 APOBEC1 G3BP1 DGCR8 SAFB2 ZC3H18 ZNF622 EDC4 ZCCHC13 ERN2 TOP1 TNPO3 BAZ2B SUCLG1 PARP4 PNPT1 PES1 SF3A3 ZFC3H1 UHMK1 ZRSR2 MATR3 EIF4A1 RBM27 SAMSN1 KHSRP SPEN POLR2A ADAT3 FDPS NOL11 DHX34 AKAP8 NCBP2 CDC42EP4 IFIT2 THOC1 CWF19L2 APOBEC3F TDRD9 BICC1 MKRN1 ZC3H12A R3HDM2 ZCCHC14 WDR75 SF3A2 RUVBL2 DHX38 TIAL1 NUDT16 TENT4B DUS3L EIF4G3 TUT1 PPP1R10 UBTF TYW1 TRIM21 MRPS34 XRCC5 RANBP2 MBNL1 FRG1 SND1 DHX58 RPS4X FAM120A MRPL32 UBA52 PCF11 TCF20 SFPQ TIA1 UTP25 PAN3 SLC3A2 UTP20 CSDE1 NUCLEOLIN RRP12 ZNFX1 RBFOX1 RBM46 SAMHD1 LARP7 MKRN3 SCAF4 AZGP1 PPARGC1B SWT1 INTS6L METTL25B PWP2 BARD1 FXR2 EIF3J RRP9 GAPDH NOC3L DDX53 FAM32A CD2BP2 SRPK2 COL14A1 BOLL PRKDC FTSJ1 MKI67 RBMS3 TDRD7 PCSK9 DDX5 NOSIP FARSA SRPRA DNMT1 QKI RBMX SPATS2 KPNB1 SEC23IP RBM18 YARS2 CCDC9B SCAF1 KHDRBS2 NUFIP2 GNL2 DDX18 NOC4L NXF3 EIF2AK3 CSTF2 ADD1 CRKL DHX30 PDIA3 CHERP RNF113A BRIX1 BCLAF1 PRPF31 PDCD11 NFX1 DCP1A RPL7 SAFB EIF2AK2 SRP54 OASL NOB1 NANOS1 AKAP17A SRSF11 NOP16 MTCL1 ADAD1 NUDT21 EIF5B SECISBP2L DARS1 CALR3 PRPF40A SF3A1 DDX59 FAU WDR36 EIF4H SRSF12 MTDH RPL11 SLBP PABPC5 USP39 STIP1 AQR DDX17 SEC63 RBM19 LRRC47 CCT6A MYBBP1A UNKL RNASE2 AFF3 P4HB CTIF CNOT1 INTS12 PABPC4 INTS10 MRPS25 LSM14A NAF1 STRBP H1-2 TAF15 MSL3 IGHMBP2 YTHDC1 INTS2 ZNHIT6 PIWIL2 ILF3 SRRM2 TNPO2 PRKRA RUVBL1 DRG2 ENOX1 TDRD3 CSDC2 TUT7 GEMIN8 GEMIN4 DDX20 SMAD4 SMG8 ABCF1 UTP3 AFF4 CHD3 LSG1 DBR1 EIF2S2 RNF17 DUSP11 JAKMIP1 TUT4 CFAP65 SRBD1 RPL5 BAZ2A PKN2 ELAPOR1 SART1 SMAD7 CCDC47 SRSF6 DZIP1L PRPF6 YBX2 PUM1 PUM2 PEG10 AKAP1 BMS1 PNLDC1 CCAR1 RBM14 SRRT HNRNPR CELF4 ACO1 SKIC2 RPL22 ELAVL2 RALYL RBM15B RANBP17 NSUN3 EEF2 LAS1L MOV10L1 HEATR1 SYMPK IPO5 DICER1 PRRC2A TEP1 FXR1 NOL9 DDX60L TRA2A ADARB2 U2SURP EIF3H NUFIP1 AKAP8L FNDC3B TARBP1 CTNNA1 RBM48 NOP2 RBMXL2 DIS3 AFF2 DMGDH ZCCHC17 STAU1 ZC3HC1 SUPT16H PRPF38A A1CF UBAP2L TDRD6 TRMT6 RBM44 MRM3 HNRNPU POLRMT PARP12 NPM1 GTPBP3 TES ZYX MRPL30 DDX6 XAB2 CCNT1 MRPL13 TNRC6C TSLIG3C
Column: oncotarget-08-16650-s003.xlsx-2A-Unnamed_1; oncotarget-08-16650-s003.xlsx-2B-Unnamed_1
Caption: while 13 of them were altered in more than 2% of samples (Figure 2A; **Supplementary Table 2A and 2A**)

Paper: PMC5369992 (part 1 of 2)
